Source: Rummagene, which extracts columns of genes from supplementary tables. Genes are given as human symbols even where the study used another organism, and not in the table's order.

Genes (185): OR2L8, OR5D14, OR2S2, OR2F1, OR13C9, OR5P3, OR6B2, OR4X1, OR10A4, OR52B6, OR2T34, OR1E1, OR5B2, OR8J3, OR4C6, OR51B2, OR52A1, OR52L1, OR51F2, OR51E2, OR4N5, OR5A1, OR10A6, OR2C1, OR5C1, OR2H2, OR10H4, OR52K1, OR2T29, OR8D4, OR5AR1, OR1L4, OR10X1, OR9G4, OR9K2, OR7E24, OR2T7, OR5AS1, OR5AP2, OR5M8, OR10T2, OR5AU1, OR2V2, OR5B3, OR6V1, OR4K13, OR52M1, OR1M1, OR10C1, OR52W1, OR1B1, OR2L2, OR10K1, OR51I1, OR6C74, OR52H1, OR1J4, OR6Q1, OR14I1, OR51D1, OR1I1, OR12D3, OR1D2, OR2A5, OR5J2, OR9A4, OR4M1, OR4A16, OR2M7, OR4A5, OR5K1, OR5M11, OR51L1, OR4E2, OR10G8, OR7A10, OR6C70, OR4N2, OR13C5, OR6B1, OR2T1, OR5T2, OR4P4, OR51G1, OR11L1, OR7C2, OR10A5, OR52K2, OR51I2, OR5B17, OR2AE1, OR6C75, OR13A1, OR2B11, OR8U3, OR5M3, OR7D2, OR2AP1, OR6C3, OR5H15, OR2T12, OR4A15, OR4D9, OR5D13, OR2AT4, OR2J3, OR52B2, OR6C2, OR13C2, OR5M1, OR4C46, OR2T35, OR9G1, OR5AN1, OR10H1, OR7A5, OR5L2, OR52E6, OR2T2, OR7G1, OR5T1, OR10V1, OR5K3, OR13C3, OR10K2, OR2G2, OR1J2, OR6T1, OR10AD1, OR9Q1, OR51B6, OR10G6, OR2A1, OR4N4, OR2W3, OR2V1, OR2T11, OR2L5, OR7D4, OR8H1, OR1N2, OR5H2, OR52E8, OR10H2, OR11H4, OR5D18, OR6C6, OR2G6, OR51F1, OR6J1, OR6A2, OR8D2, OR8K5, OR4C16, OR2T6, OR13C4, OR1F1, OR5K2, OR51T1, OR51B5, OR5P2, OR8U1, OR8K3, OR14C36, OR10H5, OR8B12, OR52N5, OR10AG1, OR4C11, OR5T3, OR52N2, OR4Q3, OR2M3, OR4F6, OR2M2, OR6X1, OR8B8, OR5A2, OR1L1, OR12D2, OR11H6, OR10D3, OR1S1, OR8I2, OR3A1
Column: 41598_2017_12971_MOESM2_ESM.xlsx-S5a-Unnamed_2
Caption: of individuality, including skin, hair, the immune system and sensory perception (Figs 1b and **S1**)  All supplementary tables together (different tabs)

Genes (35): PROKR1, GPR42, LGR5, TAAR1, ACKR5, S1PR2, CCR8, CYSLTR2, RXFP4, P2RY11, C3AR1, GPR84, MAS1L, OXGR1, S1PR4, GPR152, P2RY12, GPR35, MC2R, GPR151, FPR1, CMKLR1, ADRA2B, MC1R, MTNR1B, GPBAR1, GPR37L1, BDKRB1, GPR142, F2R, MRGPRG, RGR, GPR15, TAAR5, HTR5A
Column: 41598_2017_12971_MOESM2_ESM.xlsx-S5b-Unnamed_2
Caption: of individuality, including skin, hair, the immune system and sensory perception (Figs 1b and **S1**)  All supplementary tables together (different tabs)

Genes (372): OR6K6, OR8D1, OR10G7, OR11H1, OR4P4, OR2K2, OR10H1, OR5K2, OR4C11, OR11H6, OR51F1, OR1K1, OR8B4, OR1B1, OR52N2, OR4D11, OR2T4, OR52E8, OR2A14, OR2T10, OR51L1, OR56A4, OR5K3, OR8U1, OR4S2, OR8J3, OR52E6, OR2V1, OR4A5, OR13A1, OR6P1, OR5AR1, OR10A4, OR9K2, OR4S1, OR8A1, OR4C15, OR52D1, OR2T11, OR2H2, OR1N2, OR4K17, OR2T34, OR10AG1, OR5M8, OR2T6, OR4X1, OR2B3, OR4F17, OR2B6, OR52H1, OR52J3, OR13C9, OR51B4, OR2D3, OR4F6, OR4K15, OR8G5, OR6Q1, OR7D4, OR5B21, OR4K5, OR2S2, OR8K3, OR5L2, OR51M1, OR6C1, OR51Q1, OR14K1, OR52N1, OR4D9, OR2T12, OR5D18, OR4N5, OR8H3, OR2T2, OR8K5, OR5C1, OR4A15, OR4D5, OR2A12, OR5W2, OR6X1, OR2W1, OR2T8, OR4C13, OR2M2, OR4K1, OR14A16, OR52A5, OR1N1, OR10G4, OR8J1, OR4N2, OR2D2, OR2AK2, OR14I1, OR5AU1, OR4F5, OR8D2, OR10H4, OR10Z1, OR8H2, OR51E2, OR4C16, OR2A5, OR1Q1, OR10H2, OR2T1, OR2M4, OR2A4, OR5H2, OR6C4, OR5B12, OR8S1, OR4M2, OR11H12, OR10V1, OR5A2, OR6B3, OR51G2, OR9A4, OR2C3, OR51T1, OR11H4, OR52R1, OR2T33, OR2G3, OR2Y1, OR10D3, OR5A1, OR2M3, OR2G6, OR5AP2, OR4E2, OR7G1, OR5H1, OR6C74, OR4K13, OR1D5, OR6C76, OR6C75, OR10G2, OR10G9, OR5H15, OR8H1, OR5J2, OR51B2, OR1I1, OR12D2, OR10G8, OR5H6, OR13H1, OR2A25, OR4D6, OR2V2, OR7G3, OR6F1, OR2Z1, OR4C5, OR13C3, OR10J5, OR13G1, OR9A2, OR2F1, OR2T5, OR6K2, OR4K2, OR2AG2, OR14A2, OR6A2, OR8K1, OR10A5, OR5AS1, OR2J1, OR51I2, OR2B2, OR56B4, OR4K14, OR4F21, OR1E2, OR6K3, OR10C1, OR52I2, OR4X2, OR52E4, OR5M11, OR4A16, OR7C2, OR2L5, OR5D16, OR5K1, OR6J1, OR1L3, OR1L8, OR10A6, OR5B2, OR5B3, OR1L6, OR10P1, OR5M10, OR8B2, OR9Q2, OR7G2, OR13C5, OR5B17, OR3A2, OR6C65, OR7E24, OR10AD1, OR4B1, OR6B2, OR4N4, OR9I1, OR10X1, OR2AJ1, OR2T27, OR51A2, OR10R2, OR1J1, OR10A7, OR52E2, OR6C2, OR52B2, OR51F2, OR13J1, OR2J2, OR2B11, OR2W3, OR2A7, OR2AP1, OR6V1, OR10H3, OR5T3, OR5P2, OR5L1, OR2H1, OR4C46, OR2M7, OR1A2, OR3A1, OR4Q3, OR4L1, OR1D2, OR4D1, OR5K4, OR2J3, OR6C6, OR2L3, OR5H14, OR52K2, OR8I2, OR4A47, OR1A1, OR2AT4, OR1S1, OR5D13, OR51G1, OR6N1, OR1F1, OR2A2, OR2L8, OR12D3, OR9G1, OR52K1, OR51B5, OR51V1, OR1S2, OR10T2, OR5D14, OR10A3, OR10A2, OR56B1, OR10K1, OR2F2, OR1L4, OR8D4, OR52B4, OR52B6, OR4D10, OR13C4, OR52W1, OR14J1, OR4F15, OR51D1, OR2T7, OR6B1, OR7A10, OR5P3, OR5AC2, OR6C68, OR6C70, OR51A7, OR2AG1, OR2T29, OR14C36, OR5I1, OR51B6, OR6N2, OR4C6, OR2M5, OR10J1, OR5T2, OR10S1, OR1E1, OR5M9, OR7A17, OR13D1, OR6Y1, OR13C2, OR56A3, OR8U3, OR1J2, OR6S1, OR2A1, OR2L2, OR52N4, OR56A1, OR5T1, OR5M3, OR51A4, OR4M1, OR5F1, OR5V1, OR13F1, OR51I1, OR6C3, OR6M1, OR11L1, OR10H5, OR4C3, OR8B8, OR9G4, OR1J4, OR8B3, OR51E1, OR8B12, OR1L1, OR6T1, OR11G2, OR7D2, OR2C1, OR10G3, OR52M1, OR10G6, OR2L13, OR52I1, OR4D2, OR10K2, OR4C12, OR52N5, OR52L1, OR5AN1, OR7C1, OR13C8, OR1C1, OR10Q1, OR9Q1, OR3A3, OR2T35, OR1G1, OR10W1, OR11A1, OR2AE1, OR51S1, OR2G2, OR5AK2, OR5M1, OR1M1, OR7A5, OR2T3, OR52A1
Column: 41598_2017_12971_MOESM2_ESM.xlsx-S7-Unnamed_2
Caption: of individuality, including skin, hair, the immune system and sensory perception (Figs 1b and **S1**)  All supplementary tables together (different tabs)

Genes (366): OR5K2, OR2M2, OR1L6, OR8H2, OR4C12, OR2T7, OR5M9, OR5H14, OR5D13, OR5M10, OR14A16, OR10G4, OR2J1, OR13C3, OR2AP1, OR56A3, OR2C3, OR5D16, OR8B3, OR4F6, OR6A2, OR2Z1, OR2A7, OR12D3, OR8D4, OR4K2, OR5AS1, OR5A2, OR1L8, OR2Y1, OR52B4, OR11H4, OR6B1, OR4A5, OR6B3, OR8G5, OR11L1, OR1E1, OR1A1, OR4D10, OR2A25, OR6Y1, OR10G3, OR4D9, OR5A1, OR3A1, OR1Q1, OR2AE1, OR52N5, OR2T10, OR5AP2, OR2F2, OR52N1, OR4D2, OR52D1, OR52E2, OR4F15, OR2AT4, OR8B12, OR5K1, OR10AD1, OR4N4, OR51V1, OR10K1, OR2M4, OR4D5, OR10H4, OR2K2, OR9G1, OR8D2, OR5K3, OR2G6, OR4K17, OR8S1, OR4A16, OR51E2, OR14I1, OR4K14, OR4X2, OR2L13, OR10G9, OR10G7, OR6C70, OR10G2, OR51M1, OR8B4, OR10W1, OR1K1, OR2H1, OR10H1, OR4K1, OR5W2, OR4M2, OR2W1, OR2M7, OR5V1, OR10D3, OR5H15, OR4F5, OR6C74, OR11A1, OR52M1, OR7C2, OR51B5, OR56A1, OR8K1, OR10H5, OR2J3, OR10G6, OR51Q1, OR11G2, OR2T34, OR10T2, OR2T1, OR2A1, OR5I1, OR9I1, OR1C1, OR8B8, OR6C1, OR10X1, OR5M8, OR4D11, OR4P4, OR4S1, OR4M1, OR52A1, OR10K2, OR9K2, OR1D2, OR6C68, OR51B6, OR6C4, OR4D1, OR5B17, OR5P2, OR8B2, OR2M3, OR10P1, OR6M1, OR1D5, OR52K2, OR2T6, OR5M1, OR6C75, OR4B1, OR4C5, OR10H2, OR51G2, OR4D6, OR5H2, OR2B3, OR52I1, OR2A2, OR52N4, OR52B6, OR51A7, OR5T2, OR11H1, OR13H1, OR5T3, OR1E2, OR7D2, OR4L1, OR6P1, OR6F1, OR2A4, OR2B6, OR52E4, OR1I1, OR5D18, OR2D3, OR52N2, OR51T1, OR5M11, OR52K1, OR8U1, OR51G1, OR5B12, OR6C2, OR2T3, OR5L1, OR4S2, OR52B2, OR2G2, OR2F1, OR2W3, OR4K13, OR11H12, OR2C1, OR6N1, OR51L1, OR7E24, OR4C11, OR51F2, OR14K1, OR13D1, OR52I2, OR5D14, OR2A12, OR10V1, OR10A4, OR9A4, OR1J2, OR1A2, OR13C2, OR10H3, OR6C65, OR11H6, OR4A15, OR2T12, OR10J5, OR2H2, OR5M3, OR4N2, OR5B21, OR5T1, OR5J2, OR14C36, OR5B3, OR51A4, OR52H1, OR10A5, OR10A6, OR1S2, OR7G1, OR3A2, OR51I1, OR1G1, OR8J3, OR10R2, OR10G8, OR6C6, OR2T2, OR4C13, OR1J1, OR4K5, OR2J2, OR2T8, OR6T1, OR1N2, OR5H1, OR7D4, OR5P3, OR51E1, OR2B11, OR8K5, OR2B2, OR6K3, OR6Q1, OR4N5, OR13C8, OR2T5, OR8J1, OR14A2, OR2S2, OR4Q3, OR12D2, OR52E6, OR13F1, OR8U3, OR8K3, OR51B4, OR9Q2, OR8I2, OR5AR1, OR52E8, OR1S1, OR2D2, OR2V1, OR6S1, OR4F17, OR8H3, OR6V1, OR56A4, OR10AG1, OR2T29, OR1M1, OR51S1, OR9G4, OR51I2, OR4K15, OR10J1, OR51F1, OR6C3, OR14J1, OR7G3, OR4C16, OR10Q1, OR2A14, OR51A2, OR5B2, OR5K4, OR2T4, OR9Q1, OR4F21, OR7A10, OR52L1, OR4A47, OR52J3, OR6K6, OR4C3, OR10S1, OR2T35, OR6X1, OR8D1, OR2T11, OR52A5, OR10A3, OR56B4, OR1L4, OR1N1, OR2L5, OR10A2, OR5L2, OR10Z1, OR2L3, OR8H1, OR2L8, OR6J1, OR2T33, OR2T27, OR10C1, OR6N2, OR10A7, OR4X1, OR4C15, OR13C4, OR5AU1, OR1L3, OR13J1, OR7A5, OR13C5, OR4C6, OR2L2, OR2G3, OR9A2, OR7G2, OR13G1, OR5C1, OR1F1, OR4E2, OR13A1, OR7C1, OR2V2, OR3A3, OR5AN1, OR6K2, OR8A1, OR52W1, OR2M5, OR7A17, OR51D1, OR1J4, OR1B1, OR1L1, OR52R1, OR2A5, OR6C76, OR13C9, OR56B1, OR51B2, OR4C46, OR6B2, OR5H6, OR5F1
Column: 41598_2017_12971_MOESM2_ESM.xlsx-S8-Table_S8_dRy_STOP-gains_and_frameshifts_in_Olfactory_receptors
Caption: of individuality, including skin, hair, the immune system and sensory perception (Figs 1b and **S1**)  All supplementary tables together (different tabs)

Paper: PMC5630595
